Source: Rummagene, which extracts columns of genes from supplementary tables. Genes are given as human symbols even where the study used another organism, and not in the table's order.

Genes (8): ENO1 HIF1A HK2 HMGCR MTOR MVK PFKFB3 SLC2A1
Column: jvms-88-2-290-s001.pdf-1-Gene_Names

Paper: PMC12887093
